Source: Rummagene, which extracts columns of genes from supplementary tables. Genes are given as human symbols even where the study used another organism, and not in the table's order.

Genes (8): DLC1 HIPK3 KLF12 NR2F2 PTEN RERG ROR1 YBX1
Column: ott-12-4993.nxml--Gene_abbreviation
Caption: these genes and miR-382-5p in tissues of patients with LGG from the TCGA consortium (**Table 1**)  Correlation analyses of miR-382-5p with its target genes in lower grade glioma tissuesDLC1HIPK3KLF12NR2F2PTENRERGROR1YBX1

Paper: PMC6601051
